Paper: PMC13511863
Source: Rummagene, which extracts columns of genes from supplementary tables. Genes are given as human symbols even where the study used another organism, and not in the table's order.

Column: v1.xml-Table_2-Gene
Genes (7): GDF5, CASP3, MMP3, ACAN, IL1B, VDR, LRP5
